Paper: PMC7724878
Source: Rummagene, which extracts columns of genes from supplementary tables. Genes are given as human symbols even where the study used another organism, and not in the table's order.

Column: 12885_2020_Article_7675.nxml--Gene_Name
Caption: differentially expressed genes that were mutually inclusive in all 3 data sets—PC3–29 (+CD82), vs. PC3-**5**  Key pathways regulated by CD82 in prostate cancer cells from top 100 significant genes from all three data array setsCell proliferation and angiogenesisANXA3MAPK3LXNRUNX3PIK3CACDKN1CBST2Migration & InvasionTFF3CXCL2Cell ApoptosisLCKSTEAP1Cell cycleFGF13Signal transduction pathwaysMAPK13WNT5APPFIA4Metabolic pathwaysMMP23B
Genes (24): AKR1C1, ANXA10, BNIP3, BTG3, CALB1, COL10A1, CXCR4, DEFB103A, DNAH7, FGF13, GNG11, GNG2, HAPLN1, IFI16, IL1B, KRT37, MLLT11, NAP1L2, PELI2, SMARCA1, SPMIP6, SRPX, TNS4, UTS2
